Source: Rummagene, which extracts columns of genes from supplementary tables. Genes are given as human symbols even where the study used another organism, and not in the table's order.

Genes (32): ANKRD55, C1RL, CLIC6, CST7, DCBLD1, DDIT4L, DKK2, EMP1, EREG, FAIM2, HOPX, HPGDS, IGF2BP3, IL21R, KIF21A, L3MBTL4, LAMB1, LYPD3, LYSMD2, MME, P2RY13, PLA2G5, PPP2R2B, RSAD2, SH3BP4, SLC40A1, SLC7A11, SOBP, TMTC1, TOX, ZNF827, ZNRF3
Column: Table_4.XLSX-Mock_Adults_Cord-mock_adults-cord
Caption: in gene expression between mock-uninfected adult and cord DCs (Figure 8C, mock panel, Table **S4**)  DEGs between cord and adult DCs  Click here for additional data file

Genes (45): ALOX5, AMOTL2, ANKRD55, ANXA3, C1RL, CD200, CHI3L1, CLIC6, CST7, DCBLD1, DDIT4L, DEPTOR, DSC2, EDIL3, EHHADH, EMP1, ENO3, FABP4, HOPX, HPGDS, IGF1R, IL21R, ITGA9, JPH1, KIF21A, L3MBTL4, LAMB1, LPAR3, LRP11, LRP6, LYPD3, PLA2G5, PPP2R2B, RADX, RIMS2, SETBP1, SLC12A8, SLC28A3, SORL1, SOX4, TFPI2, TMEM200A, TMTC1, ZEB1, ZNF827
Column: Table_4.XLSX-CMV6H_Adults_Cord-CMV6h_adults-cord
Caption: in gene expression between mock-uninfected adult and cord DCs (Figure 8C, mock panel, Table **S4**)  DEGs between cord and adult DCs  Click here for additional data file

Genes (43): ANO5, BEX5, CDO1, CHI3L1, CHSY3, CX3CR1, DDIT4L, DOK5, ELAVL2, EPCAM, GNG11, HPGDS, JPH1, KIF18A, L3MBTL4, LIN28B, LPAR3, MEIOC, MPDZ, NAP1L2, NCAPG, OTX2, PCDHA3, PCDHA7, PCDHB10, PCDHB14, PCDHB15, PCDHB16, PCDHB2, PCDHB5, PCDHB6, PCDHB7, POPDC3, PSD3, PTPN14, RADX, SLC28A3, SLC9A7, TBX5, TFPI2, TRAM1L1, ZNF519, ZNF827
Column: Table_4.XLSX-CMV16H_Adults_Cord-CMV16h_adult-cord
Caption: in gene expression between mock-uninfected adult and cord DCs (Figure 8C, mock panel, Table **S4**)  DEGs between cord and adult DCs  Click here for additional data file

Genes (112): ADCYAP1R1, ADGRF3, ADGRG6, ADGRL1, ADGRL3, ADGRV1, ADORA1, ADORA2A, ADORA2B, ADRA1B, ADRA1D, ADRA2A, ADRA2C, AGTR1, AGTR2, CCL17, CCL2, CELSR2, CELSR3, CMKLR1, CXCL1, CXCL2, CXCR2, CXCR3, CXCR5, FPR1, FZD10, FZD8, GCGR, GHRHR, GNAI1, GNG11, GNG5, GNG7, GPBAR1, GPER1, GPR101, GPR12, GPR146, GPR157, GPR19, GPR32, GPR39, GPR42, GPR45, GPR52, GPR82, GPR84, GPR85, GPSM2, GRM5, GRPR, HCAR1, HTR1A, HTR1E, HTR3A, HTR4, LANCL1, LGR5, LPAR3, MAS1L, MC1R, MC2R, MLNR, MRGPRX1, NMUR2, NPBWR2, NPFFR1, NPFFR2, NPY5R, NTSR2, OPN1SW, OPN5, OR10J1, OR1C1, OR1D5, OR2H1, OR51B4, OR51E2, OR52A1, OR5V1, OR6A2, OXGR1, P2RY10, P2RY2, PROKR1, PTAFR, PTGDR, PTGDR2, PTH1R, RASD1, RGS16, RGS20, RGS5, RGS7, RXFP2, SCTR, SORT1, SSTR2, SSTR3, TAAR8, TACR2, TAS1R1, TAS2R1, TAS2R13, TAS2R14, TAS2R40, TSHR, VN1R2, VN1R3, VN1R4, XPR1
Column: Table_3.XLSX-Ranked_GPCRs-Symbol
Caption: mixtures (pools) of four siRNA duplexes each targeting a single cellular gene (see Table **S3**)  GPCR SMARTpool RNAi screen  Click here for additional data file

Genes (10): CCL17, FZD10, GPR146, GPR84, GPR85, NMUR2, PTAFR, RGS16, SCTR, SORT1
Column: Table_3.XLSX-Top_hits_CellV_ViralRepl-Symbol; Table_3.XLSX-CellV_ViralRepl-deconvoluted-Target; fimmu-08-01146.nxml--Symbol
Caption: mixtures (pools) of four siRNA duplexes each targeting a single cellular gene (see Table **S3**)  GPCR SMARTpool RNAi screen  Click here for additional data file

Genes (207): ACOX2, ADA2, ADAM15, ADGRA2, ANG, ANKRD33, ANKRD50, ANXA2, AP1S2, APLP2, ARSD, ASB13, ASGR1, ASGR2, ATP13A3, BATF3, C1orf54, C3, CACNA2D3, CACNA2D4, CALML4, CASP1, CCDC88A, CCL24, CD14, CD163, CD300C, CD300LB, CD33, CD68, CD93, CDK5RAP2, CEBPA, CLDN23, CLEC3B, CLEC5A, CLEC6A, COMMD9, CPNE8, CRTAP, CSF1R, CSF3, CST3, CTSD, CXCL10, CXCL3, CXCL5, CYP1B1, CYP2S1, DAGLA, DHRS4L2, DNAJC5B, DPYD, DPYSL2, DUSP3, EMILIN2, EMP1, EPB41L3, EREG, ERICH1, EXT1, FAM20C, FBN2, FCN1, FLVCR2, FN1, FOLR2, FOSB, FPR3, FUCA1, FXYD6, FZD1, FZD2, GAS7, GJB2, GLIS3, GNA15, GPBAR1, GPR35, GPR84, HAS1, HBEGF, HEXB, HK3, HNMT, HOMER3, HS3ST3B1, HTRA1, IER3, IFI30, IL15, IL19, IL1A, IL24, IL6, INHBA, IRAK2, IRAK3, ITGB3, KCTD12, KLF10, KLF11, KLF4, LGALS2, LILRB1, LRP1, MACROH2A1, MAFB, MAN2B1, MARCO, MMP1, MMP14, MMP19, MS4A14, MS4A6A, MS4A7, MTF1, MTMR11, NETO2, NFE2L3, NLRP3, NPC1, NRG1, NRIP3, OAF, OLFM1, OTULINL, P2RX7, PFKFB3, PHACTR1, PID1, PLA2G7, PLAUR, PLD1, PLD3, PLXNB2, PNPLA8, PPBP, PPIF, PRAM1, PRR16, PTX3, RBP7, RIN1, RIN2, RNASE4, RNF213, RPS6KA4, RRAS, RTN1, SAMD4A, SASH1, SAT2, SCARB2, SCPEP1, SERPINB2, SERPINB8, SERPINB9, SHTN1, SIGLEC7, SLC24A4, SLC27A1, SLC28A3, SLC29A3, SLC2A9, SLC31A1, SLC36A4, SLC37A2, SLC3A2, SLC46A2, SLC7A7, SLITRK4, SMARCD3, SMPDL3A, SNX9, SRC, STAB1, TBC1D2, TBC1D8, TCIRG1, TCN2, TDRD9, TFPI2, TGFBI, THBS1, TLR2, TLR4, TMEM176A, TMEM205, TMEM51, TNFSF13, TNFSF15, TNIP3, TPP1, TPPP3, TRPV4, TTYH3, VCAN, VENTX, VMO1, ZDHHC1, ZDHHC7, ZFHX3, ZFYVE16, ZNF385A, ZNF503, ZNF703
Column: Table_2.XLSX-cell_marker_lists-Monocyte
Caption: control samples using Wilcoxon Rank Sum tests (adjusted for false discovery) (Figure 1A; Table **S2**)  Cell marker lists  Click here for additional data file

Genes (163): ABTB1, ADGRE3, AHCTF1, ALOX5AP, AMPD2, ANXA3, ARFIP1, ARG1, ARRDC3, ASPRV1, ATG16L2, B3GNT8, B9D2, BMX, BTNL8, C1RL, CACNG6, CAMP, CASP5, CASP8, CASS4, CAT, CCDC126, CCNDBP1, CCR3, CD46, CEACAM3, CEP63, CLC, CLEC4E, CMTM2, CSF3R, CTBS, DAPK2, DDIT3, DENND3, DGAT2, DGCR2, DHRS9, DPEP2, EEPD1, EVI2B, F2RL1, FAM53C, FAM8A1, FFAR2, FPR1, FPR2, FRAT1, FRAT2, GLT1D1, GMFG, GNAI3, H1-2, H2AC6, HAL, HSDL2, ICAM3, IFRD1, IGF1R, IMPA2, IRAG1, ITM2B, JAML, KBTBD7, KREMEN1, LIN7A, LITAF, LMTK1, LRG1, LRRK2, LYSMD2, MAK, MAP2K4, MGAM, MIDN, MMP25, MOSPD2, MPPE1, MXD1, MYADM, NADK, NDEL1, NFE2, NINJ2, NLRP12, ORM1, OSBPL2, OTX1, P2RY13, P2RY14, PADI2, PANX2, PHOSPHO1, PIGB, PIGX, PKN2, PLEKHG3, POLB, PPCDC, PPP1R3B, PPP4R1, PROK2, PTEN, RAF1, RALB, RASSF2, RBM23, REPS2, RFFL, RGS18, RGS2, RMND5A, RNASEL, RNASET2, RNF24, ROPN1L, RRM2B, SEC14L1, SH3BP5L, SIGLEC5, SLC12A6, SLC19A1, SLC22A4, SLC25A37, SLC45A4, SLPI, SMAP2, SPNS3, SRPK2, SSH2, ST3GAL4, ST6GALNAC2, STEAP4, STK40, STX3, SULT1B1, TAGLN2, TBC1D14, TLE3, TMCC3, TMEM140, TMEM154, TMEM71, TNFRSF10C, TOPORS, TREML2, TSEN34, TSPAN2, TST, TUT7, UBE2B, UBE2R2, UBN1, UBR2, USP10, USP15, VNN2, XKR8, XPO6, YPEL3, ZDHHC18, ZNF746
Column: Table_2.XLSX-cell_marker_lists-Neutrophil
Caption: control samples using Wilcoxon Rank Sum tests (adjusted for false discovery) (Figure 1A; Table **S2**)  Cell marker lists  Click here for additional data file

Genes (44): ADAM12, AKT1S1, ALOX15, ARHGAP22, C17orf58, C1QC, CBR3, CD1A, CD1E, CFB, CLIC2, CNOT10, CRLF2, CXCL11, DEPP1, F13A1, FSCN1, GPX3, GRSF1, H6PD, HESX1, HMG20B, HTR2B, IFI6, IFIH1, IFIT1, LILRA4, MAPKAPK2, MMP12, MX1, N4BP2L1, NAGPA, NECTIN2, NFXL1, NUB1, PON2, QPRT, RUFY3, SLC27A3, SLC47A1, SPRED2, TBC1D13, TRAFD1, UGCG
Column: Table_2.XLSX-cell_marker_lists-DC
Caption: control samples using Wilcoxon Rank Sum tests (adjusted for false discovery) (Figure 1A; Table **S2**)  Cell marker lists  Click here for additional data file

Genes (69): ABCB10, ABCB11, ABCB4, ABCB5, ABCB6, ABCB7, ABCB8, ABCB9, ACBD3, ACBD4, ACBD5, ACBD6, ACBD7, ACTA2, ADAM19, ADAM28, ADK, AFF3, AFF4, AIM2, ALG11, ALG12, ALG13, ALG14, ALG5, ALG6, ALG8, ALG9, ALOX12, ALOX15, ALOX5, AMFR, AMPD1, AMPD2, AMPD3, ANXA10, ANXA11, ANXA13, ANXA4, ANXA5, ANXA6, ANXA7, ANXA8, ANXA9, APOBEC3B, ARHGAP10, ARHGAP17, ARHGAP24, ARHGEF10, ARHGEF11, ARHGEF12, ARHGEF15, ARHGEF3, ARHGEF4, ARHGEF5, ARHGEF6, ARHGEF7, ARHGEF9, ATP5F1B, ATP6V0A1, ATP6V0A2, ATP6V0A4, BACE2, BACH2, BANK1, BCAS4, BCL11A, BCL7A, GRK3
Column: Table_2.XLSX-cell_marker_lists-B_cell
Caption: control samples using Wilcoxon Rank Sum tests (adjusted for false discovery) (Figure 1A; Table **S2**)  Cell marker lists  Click here for additional data file

Genes (224): AAK1, ACTN1, ACVR2B, ADA, ADRB2, ANK3, ANXA1, APBA2, APOE, AQP3, ASB2, ASPM, ATAD2, ATP1A1, AURKA, AXIN2, BAG3, BCL11B, BEX3, BUB1B, CAMK4, CCNA2, CCNB1, CCNB2, CCND2, CCR4, CCR5, CD2, CD248, CD27, CD28, CD3D, CD3E, CD3G, CD4, CD40LG, CD44, CD5, CD6, CD69, CD7, CD8A, CD8B, CDC14A, CDC25A, CDC25B, CDCA2, CDCA5, CDR2, CHN1, CISH, CMTM8, CRIP2, CST7, CTLA4, CXCR3, CXCR6, DEPDC1, DGKA, DHX33, DKK3, DNAJB1, DOCK9, DPP4, DUSP16, DUSP2, DUSP4, EDAR, EGLN3, EPHX2, FBLN5, FBLN7, FBXL16, FCGBP, FHIT, FLT3LG, FYB1, FYN, GABARAPL1, GAL3ST4, GALT, GATA3, GBP1, GBP2, GFI1, GIMAP2, GIMAP4, GPATCH4, GPR15, GZMK, H2AX, HDGFL3, HKDC1, HMMR, HOXB2, HPCAL4, HSPA1L, ICOS, ID2, IFITM1, IL17A, IL17F, IL18R1, IL22, IL2RA, IL6ST, IL7R, IL9, INPP4A, INPP4B, ITGA4, ITGA6, ITK, ITM2A, ITPKB, KIF14, KLHL23, KLRG1, KLRK1, LAG3, LAT, LCK, LCP2, LDHA, LDLRAP1, LEF1, LEPROTL1, LIF, LPIN2, LRIG1, LTA, LTBP4, LYAR, MAL, MAN1C1, MAPKAPK5, MAST4, MATN2, MELK, MEN1, MEOX1, MKI67, MLLT3, MPP7, NDFIP2, NELL2, NPDC1, NPTXR, NR4A2, NSMCE3, NUF2, OPTN, PAICS, PCSK5, PCYT2, PDE4D, PDE9A, PI16, PIK3IP1, PIK3R1, PLAAT4, PLXDC1, PRKCA, PRKCI, PRKCQ, PRR11, PTGER2, PTPRC, PXN, RASGRP1, RBMS1, RGS10, RORA, RRM1, RTKN2, RUNX2, S100A10, S100A8, S100B, SATB1, SELP, SELPLG, SH2D1A, SLC35D2, SLC39A8, SNPH, SOCS3, SPOCK2, STAMBPL1, STAT4, SYNE2, SYT1, TACC3, TARP, TCEA3, TCF7, TIAM1, TNFAIP3, TNFRSF25, TNFRSF4, TNFSF8, TNIK, TOB1, TOP2A, TPX2, TRAT1, TRIM59, TSHZ2, TSPAN18, TXK, UBE2C, UBE2S, UBE2T, UPP1, VIPR1, VSIG1, WNT10B, WNT7A, WWP1, YME1L1, ZAP70, ZBED2, ZNRF1, ZWINT
Column: Table_2.XLSX-cell_marker_lists-T_cell
Caption: control samples using Wilcoxon Rank Sum tests (adjusted for false discovery) (Figure 1A; Table **S2**)  Cell marker lists  Click here for additional data file

Genes (57): AKR1C3, ARK2C, ASCL2, B3GAT1, CCL3, CD160, CD244, CD247, CHST12, CLIC3, COLQ, CX3CR1, FASLG, FEZ1, FGFBP2, GK5, GNGT2, GZMB, HOPX, IGFBP7, IL12RB2, IVNS1ABP, KIR2DL1, KIR2DL3, KIR2DL4, KIR2DS1, KIR2DS5, KIR3DL1, KIR3DL2, KIR3DL3, KLRC3, KLRD1, KLRF1, LAIR2, LDB2, LIM2, LIPA, MYOM2, NCAM1, NCR1, NMUR1, OSBPL5, PDGFD, PDGFRB, PDZD4, PLEKHF1, PRSS23, PTGDR, PTGDS, RUNX3, SH2D1B, SPON2, TGFBR1, TKTL1, TSPOAP1, YPEL1, ZBTB16
Column: Table_2.XLSX-cell_marker_lists-NK_NCT
Caption: control samples using Wilcoxon Rank Sum tests (adjusted for false discovery) (Figure 1A; Table **S2**)  Cell marker lists  Click here for additional data file

Genes (34): CMPK2, DDX60, DHX58, EIF2AK2, HERC5, HERC6, IFI27, IFI35, IFI44, IFI44L, IFI6, IFIH1, IFIT1, IFIT2, IFIT3, IFIT5, IFITM1, IFITM2, IFITM3, IRF7, ISG15, MX1, MX2, OAS2, OAS3, OASL, RIGI, RSAD2, RTP4, SAMD9L, SP110, STAT1, USP18, XAF1
Column: Table_1.XLSX-Members_of_cIFN6-16h-Member_of_the_IFN_cluster_cIFN6-16h_in_HCMV_infected_cord_moDCs
Caption: of infection (B). The identified members of each network can be found in Table **S1**  Members of STRING networks  Click here for additional data file

Genes (46): CMPK2, DDX60, DHX58, GBP1, HERC5, HERC6, IFI27, IFI35, IFI44, IFI44L, IFI6, IFIH1, IFIT1, IFIT2, IFIT3, IFIT5, IFITM1, IFITM2, IFITM3, IFNA1, IFNA10, IFNA13, IFNA14, IFNA16, IFNA2, IFNA5, IFNA7, IFNA8, IRF7, ISG15, ISG20, MX1, MX2, OAS2, OAS3, OASL, RIGI, RSAD2, RTP4, SAMD9, SAMD9L, SP110, STAT1, TRIM21, USP18, XAF1
Column: Table_1.XLSX-Members_of_cIFN6-16h-Unnamed_2
Caption: of infection (B). The identified members of each network can be found in Table **S1**  Members of STRING networks  Click here for additional data file

Genes (38): CMPK2, DDX60, DHX58, EIF2AK2, GBP1, HERC5, HERC6, IFI27, IFI35, IFI44, IFI44L, IFI6, IFIH1, IFIT1, IFIT2, IFIT3, IFIT5, IFITM1, IFITM2, IFITM3, IRF7, ISG15, ISG20, MX1, MX2, OAS2, OAS3, OASL, PARP9, RIGI, RSAD2, RTP4, SAMD9, SAMD9L, SP110, STAT1, USP18, XAF1
Column: Table_1.XLSX-Members_of_cIFN6-16h-Member_of_the_IFN_cluster_cIFN6-16h_in_HCMV_infected_adult_moDCs
Caption: of infection (B). The identified members of each network can be found in Table **S1**  Members of STRING networks  Click here for additional data file

Genes (50): CMPK2, DDX60, DDX60L, DHX58, GBP1, HERC5, HERC6, IFI27, IFI35, IFI44, IFI44L, IFI6, IFIH1, IFIT1, IFIT2, IFIT3, IFIT5, IFITM1, IFITM2, IFITM3, IFNA1, IFNA10, IFNA13, IFNA14, IFNA16, IFNA2, IFNA4, IFNA7, IFNA8, IRF7, ISG15, ISG20, MX1, MX2, OAS2, OAS3, OASL, PARP9, PAX6, PLSCR1, RIGI, RSAD2, RTP4, SAMD9, SAMD9L, SP110, STAT1, TRIM21, USP18, XAF1
Column: Table_1.XLSX-Members_of_cIFN6-16h-Unnamed_8
Caption: of infection (B). The identified members of each network can be found in Table **S1**  Members of STRING networks  Click here for additional data file

Genes (11): CCL2, CCL4, CCL5, CCL8, CXCL10, CXCL11, CXCL9, GBP1, GBP2, GBP4, GBP5
Column: Table_1.XLSX-Member_of_chemokine_cluster-Member_of_the_Chemokine_cluster_in_HCMV_infected_cord_moDCs
Caption: of infection (B). The identified members of each network can be found in Table **S1**  Members of STRING networks  Click here for additional data file

Genes (13): CCL19, CCL2, CCL4, CCL5, CCL8, CXCL10, CXCL11, CXCL9, GBP2, GBP4, GBP5, IDO1, TNFSF10
Column: Table_1.XLSX-Member_of_chemokine_cluster-Unnamed_2
Caption: of infection (B). The identified members of each network can be found in Table **S1**  Members of STRING networks  Click here for additional data file

Genes (11): CCL2, CCL4, CCL5, CCL8, CXCL10, CXCL11, CXCL9, GBP2, GBP4, GBP5, IDO1
Column: Table_1.XLSX-Member_of_chemokine_cluster-Member_of_the_Chemokine_cluster_in_HCMV_infected_adult_moDCs
Caption: of infection (B). The identified members of each network can be found in Table **S1**  Members of STRING networks  Click here for additional data file

Genes (12): CCL2, CCL5, CCL8, CXCL10, CXCL11, CXCL9, EPSTI1, GBP2, GBP4, GBP5, IDO1, TNFSF10
Column: Table_1.XLSX-Member_of_chemokine_cluster-Unnamed_8
Caption: of infection (B). The identified members of each network can be found in Table **S1**  Members of STRING networks  Click here for additional data file

Genes (97): ANLN, ARHGAP11A, ASPM, ATAD2, BUB1, BUB1B, CCNA2, CCNB1, CCNE1, CCNE2, CDC20, CDC25A, CDC6, CDC7, CDCA2, CDCA5, CDCA7, CDK1, CDKN3, CENPA, CENPE, CENPF, CENPK, CENPM, CENPU, CEP55, CHEK1, DEPDC1, DEPDC1B, DIAPH3, DLGAP5, DSCC1, DTL, E2F7, E2F8, FANCI, FBXO5, FEN1, GINS2, GINS3, GMNN, HELLS, HJURP, HMGB2, HMMR, KIF11, KIF14, KIF15, KIF18A, KIF18B, KIF23, KNL1, MAD2L1, MCM10, MCM2, MCM4, MCM7, MCM8, MELK, MKI67, MND1, MSH2, MTFR2, NCAPG, NDC80, NEK2, NUF2, NUSAP1, OIP5, PARPBP, PBK, PCLAF, PLK2, PLK4, POLE2, PRC1, PRIM1, RAD51, RFC3, RFC5, RRM2, SACK1D, SGO2, SHCBP1, SMC4, SPC25, STIL, TIPIN, TK1, TOP2A, TPX2, TRIP13, TTK, TYMS, UBE2T, WDHD1, ZWINT
Column: Table_1.XLSX-Memebers_of_Cell_cycle_network-Members_of_the_Cell_cycle_network_in_cord_and_adult_moDCs
Caption: of infection (B). The identified members of each network can be found in Table **S1**  Members of STRING networks  Click here for additional data file

Genes (92): ANLN, ASPM, ATAD2, BUB1, BUB1B, CCNA2, CCNB1, CCNE1, CCNE2, CDC20, CDC25A, CDC6, CDC7, CDCA2, CDCA5, CDCA7, CDK1, CDKN3, CENPA, CENPE, CENPF, CENPK, CENPM, CENPQ, CENPU, CEP55, CHEK1, DEPDC1, DEPDC1B, DIAPH3, DLGAP5, DSCC1, DTL, E2F8, FANCI, FBXO5, FEN1, GINS2, GINS3, GMNN, HELLS, HJURP, HMGB2, HMMR, KIF11, KIF15, KIF18A, KIF18B, KIF23, KNL1, MAD2L1, MCM10, MCM2, MCM4, MCM8, MELK, MKI67, MND1, MSH2, MTFR2, NCAPG, NDC80, NUF2, NUSAP1, OIP5, PARPBP, PCLAF, PLK2, PLK4, POLE2, PRC1, PRIM1, RAD51, RFC3, RFC5, RRM2, SACK1D, SGO2, SHCBP1, SMC4, SPC25, STIL, TIPIN, TOP2A, TPX2, TRIP13, TTK, TYMS, UBE2T, WDHD1, WEE1, ZWINT
Column: Table_1.XLSX-Memebers_of_Cell_cycle_network-Unnamed_2
Caption: of infection (B). The identified members of each network can be found in Table **S1**  Members of STRING networks  Click here for additional data file

Genes (26): ADORA3, ARRB1, C5AR1, CCL2, CXCR4, GNAI1, GNG11, GPR146, GPR161, GPR180, GPR183, GPR27, GPR34, GPR37, GPR68, GPR82, GPSM2, GRK3, HCAR3, LANCL1, P2RY13, RGS18, RGS20, RGS5, S1PR1, SUCNR1
Column: fimmu-08-01146.nxml--Gene
Caption: (not shown) G-protein coupled proteins were identified among the downregulated genes (Figure 4B; Table **9**)  Fold-change expression of GPCR genes in HCMV-infected cord and adult DCsADORA3ARRB1C5AR1CCL2CXCR4GNAI1GNG11GPR27GPR34GPR37GPR68GPR82GPR146GPR161GPR180GPR183GPSM2GRK3HCAR3LANCL1P2RY13RGS18RGS20RGS5S1PR1SUCNR1

Genes (34): CCL1, CCL11, CCL13, CCL17, CCL19, CCL2, CCL20, CCL21, CCL22, CCL23, CCL25, CCL27, CCL28, CCL3, CCL4, CCL5, CCL7, CCL8, CX3CL1, CXCL1, CXCL10, CXCL11, CXCL12, CXCL13, CXCL14, CXCL16, CXCL2, CXCL3, CXCL5, CXCL6, CXCL8, CXCL9, PPBP, XCL1
Column: fimmu-08-01146.nxml--Systematic_name

Genes (17): CCL1, CCL17, CCL19, CCL2, CCL21, CCL23, CCL25, CCL28, CCL5, CCL7, CCL8, CXCL10, CXCL11, CXCL13, CXCL14, CXCL8, CXCL9
Column: fimmu-08-01146.nxml--Common_name

Paper: PMC5622154
